Gene lists read by software from the paper's tables and supplementary files (Rummagene). Names were converted to human gene symbols, whatever the organism studied; row order is not kept.

Genes (23): ADAM28 AKNA ARHGAP25 BACH2 BLK CCL21 CD180 CD19 CD27 CD38 CD79B CLEC17A CLEC9A CR2 FCRL2 GNG7 HLA-DOB MICAL3 MS4A1 PNOC SPIB TCL1A TNFRSF17
Column: 12672_2023_750_MOESM2_ESM.xlsx-Supplementary_Table_2-Supplementary_Table_2_The_marker_genes_of_each_immune_cells
Caption: Supplementary file 2 (XLSX 96 KB)

Genes (25): AIM2 BIRC3 BRIP1 CCL20 CCL4 CCL5 CCNB1 CCR7 DUSP2 ESCO2 ETS1 EXO1 EXOC6 IARS1 ITK KIF11 KNTC1 NUF2 PRC1 PSAT1 RGS1 RTKN2 SAMSN1 SELL TRAT1
Column: 12672_2023_750_MOESM2_ESM.xlsx-Supplementary_Table_2-Unnamed_1
Caption: Supplementary file 2 (XLSX 96 KB)

Genes (26): ADRM1 AHSA1 C1GALT1C1 CCT6B CD37 CD3D CD3E CD3G CD69 CD8A CETN3 CSE1L GEMIN6 GNLY GPT2 GZMA GZMH GZMK IL2RB LCK MPZL1 NKG7 PIK3IP1 PTRH2 TIMM13 ZAP70
Column: 12672_2023_750_MOESM2_ESM.xlsx-Supplementary_Table_2-Unnamed_2
Caption: Supplementary file 2 (XLSX 96 KB)

Genes (35): ABCD1 ACTR3 ATP5F1B ATP5MG ATP6V1A BCL2L1 C1QB C1QC CAPG CCL3L3 CCNA1 CD207 CD302 CEACAM8 CLEC4C HLA-DQA2 NOS2 RAB1A RHOA SIGLEC5 SLA SLAMF9 SLC25A37 SNURF SPCS3 SRA1 TNFAIP2 TNFRSF6B TNFSF14 TREM1 TREML1 TREML4 UBD VNN2 XPO6
Column: 12672_2023_750_MOESM2_ESM.xlsx-Supplementary_Table_2-Unnamed_3
Caption: Supplementary file 2 (XLSX 96 KB)

Genes (37): ABAT BCL11B C5orf15 CDH3 CDHR1 CLIC2 COX7A2L CREB3L4 CSF1 CSNK2A2 CSTA CSTB CTPS1 CTSD CYP27B1 DCAF12 DYNLL1 EIF3M ELMOD3 ENTPD5 FST GATA2 GMPR GPR137B HDC HDGFL2 HEY1 HOXA1 HS2ST1 HS3ST1 KRT86 METTL21A MLST8 MYL6B NAA16 SMCO4 TOGARAM2
Column: 12672_2023_750_MOESM2_ESM.xlsx-Supplementary_Table_2-Unnamed_4
Caption: Supplementary file 2 (XLSX 96 KB)

Genes (16): AKR7A3 CYP27A1 DDX55 DYRK2 GPRC5C GRIN1 HLA-E IL21R KIR2DS1 KIR2DS2 KIR2DS5 NOTCH3 PORCN PSMC4 RPL37A UPP1
Column: 12672_2023_750_MOESM2_ESM.xlsx-Supplementary_Table_2-Unnamed_5
Caption: Supplementary file 2 (XLSX 96 KB)

Genes (16): ADGRE3 DACH1 DAPK2 DEPDC5 FOSB GIPR GPR183 GPR65 IL5RA IRAG2 NR4A3 P2RY14 PDE6C PKD2L2 RRP12 ST3GAL6
Column: 12672_2023_750_MOESM2_ESM.xlsx-Supplementary_Table_2-Unnamed_6
Caption: Supplementary file 2 (XLSX 96 KB)

Genes (30): ACP5 AQP9 BTN3A2 C1orf54 CARD8 CCL13 CCL18 CD209 CD33 CD36 CDK5 DBNL FABP1 FABP5 FADD IL10RB KLHL7 KLRF1 KRT80 LAMC1 LCORL LGALS1 LMNB1 MAPK7 MFAP3L MINPP1 MPL RPS24 RPS7 RPS9
Column: 12672_2023_750_MOESM2_ESM.xlsx-Supplementary_Table_2-Unnamed_7
Caption: Supplementary file 2 (XLSX 96 KB)

Genes (18): CD22 CYBB FCRL1 FCRL3 FCRL5 FCRLA HDAC9 HLA-DQA1 HVCN1 NCF1 NIBAN3 P2RY10 RUBCN SP100 STAP1 TAGAP TXNIP ZCCHC2
Column: 12672_2023_750_MOESM2_ESM.xlsx-Supplementary_Table_2-Unnamed_8
Caption: Supplementary file 2 (XLSX 96 KB)

Genes (23): ACADM AHCYL1 ALDH1A2 ALDH3A2 ALDH9A1 ALOX15 AMPD2 AMT ARL1 ATIC ATP5F1A C1orf162 CAPZA1 CLTB CSF3R INPP5F LILRA5 PLAU RAB38 RDX RRAGD SLC18A2 TACSTD2
Column: 12672_2023_750_MOESM2_ESM.xlsx-Supplementary_Table_2-Unnamed_9
Caption: Supplementary file 2 (XLSX 96 KB)

Genes (20): CCR2 CD14 CD2 CD86 CXCR4 FCGR2A FCGR2B FCGR3A FERMT3 GPSM3 IL18BP IL4R ITGAL ITGAM PARVG PSAP PTGER2 PTGES2 S100A8 S100A9
Column: 12672_2023_750_MOESM2_ESM.xlsx-Supplementary_Table_2-Unnamed_10
Caption: Supplementary file 2 (XLSX 96 KB)

Genes (33): AIF1 BASP1 C5AR2 CCL1 CCL14 CCL23 CCL26 CD300LB CD4 CNR1 CNR2 CRYBB1 EIF1 EIF4A1 FES FPR1 FPR2 FRAT2 FRMD4A FZD2 GASK1B GPR27 HK3 HNMT HRH1 IGSF6 MS4A2 NME8 NPL RNASE2 SLC15A3 VNN1 WNT5B
Column: 12672_2023_750_MOESM2_ESM.xlsx-Supplementary_Table_2-Unnamed_11
Caption: Supplementary file 2 (XLSX 96 KB)

Genes (17): ADAMTS3 ARHGAP15 CMA1 CPA3 CPM CTSG EGR3 FCN1 FTL HSPA6 ITGA9 PILRA PTGS2 RNASE3 S100A4 SIGLEC8 SLC6A4
Column: 12672_2023_750_MOESM2_ESM.xlsx-Supplementary_Table_2-Unnamed_12
Caption: Supplementary file 2 (XLSX 96 KB)

Genes (20): ACTG1 ANXA5 ASGR1 ASGR2 ATP6V1B2 CD1D CFL1 CFP CTBS DAZAP2 HIVEP2 IKZF1 MARCKSL1 MBP MMP15 PNPLA6 PQBP1 TEX264 TMBIM6 UPK3A
Column: 12672_2023_750_MOESM2_ESM.xlsx-Supplementary_Table_2-Unnamed_13
Caption: Supplementary file 2 (XLSX 96 KB)

Genes (44): ADGRE1 BTN2A2 CCDC88A CD101 CD109 CLEC1A CNPY3 CNPY4 CREB1 CRTC2 CRTC3 CSF2 FOSL1 FUT4 HSPA4 HSPB6 ICAM2 IL32 ISM2 ITIH2 KDM4C KIR2DL1 KIR2DL3 KIR2DS4 KIR3DL1 KIR3DL2 KIRREL3 KLRC1 KLRG1 LAMP2 LILRB5 MICB NCR1 NFATC2IP PDPN SDCBP SLC7A7 SPP1 THBD TREM2 TSLP UBASH3A VCAM1 YBX2
Column: 12672_2023_750_MOESM2_ESM.xlsx-Supplementary_Table_2-Unnamed_14
Caption: Supplementary file 2 (XLSX 96 KB)

Genes (33): AKT3 AXL BCL2 BST2 CDC5L CDH2 CRTAM CSF2RA CTSZ CXCL1 CYRIA CYTH1 DAXX DGKH DLL4 DPYD ERBB3 F11R FASLG FCGR1A FGF18 FN1 FSTL1 FUCA1 FUT5 FZR1 GBP3 GLS2 GRB2 IGFBP5 KANK2 LDB3 LST1
Column: 12672_2023_750_MOESM2_ESM.xlsx-Supplementary_Table_2-Unnamed_15
Caption: Supplementary file 2 (XLSX 96 KB)

Genes (17): APOBEC3A BTNL8 CASP5 CDA CHST15 CREB5 CXCR1 CXCR2 FFAR2 HAL INKA2 MAK MGAM MMP25 S100A12 STEAP4 TNFRSF10C
Column: 12672_2023_750_MOESM2_ESM.xlsx-Supplementary_Table_2-Unnamed_16
Caption: Supplementary file 2 (XLSX 96 KB)

Genes (32): ABTB1 CBX6 CD300LF DAB2 DDX17 EMP3 ENG FCAR GABARAP GPX1 HIGD1A IDH3A IGF1 IL3RA ITGA2B KLHL21 KRT23 MAGED1 MSRB1 NUCB2 OFD1 OGT PDIA4 PHRF1 PROK2 RALB RETNLB RNF141 SEC14L1 SERTAD2 SIRPA TMED2
Column: 12672_2023_750_MOESM2_ESM.xlsx-Supplementary_Table_2-Unnamed_17
Caption: Supplementary file 2 (XLSX 96 KB)

Genes (20): CCL3L1 CD72 CLEC5A FOXP3 ITGA4 L1CAM LIPA LRP1 LRRC42 MARCO MMP12 MNDA MRC1 MS4A6A PELO PLEK PRSS23 PTGIR ST8SIA4 STAB1
Column: 12672_2023_750_MOESM2_ESM.xlsx-Supplementary_Table_2-Unnamed_18
Caption: Supplementary file 2 (XLSX 96 KB)

Genes (36): ADA2 B3GAT1 BCL6 CD200 CD83 CD84 CDK5R1 CEBPA CHST12 CLEC10A CLEC4A CLIC3 CSF1R CTSS DPP4 FGF2 GPR18 IVNS1ABP KIR2DL2 LGMN LRRC32 MC5R MICA NCAM1 NCR2 NRP1 PDCD1 PDCD1LG2 PDCD6 PRDX1 RAE1 RAET1E SIGLEC7 SIGLEC9 SYNM TYRO3
Column: 12672_2023_750_MOESM2_ESM.xlsx-Supplementary_Table_2-Unnamed_19
Caption: Supplementary file 2 (XLSX 96 KB)

Genes (76): ADAM8 AHCYL2 ALCAM B3GALNT1 BBS12 BST1 CALD1 CD151 CD47 CD48 CD52 CD53 CD59 CD6 CD68 CD7 CD70 CD96 CFHR3 CHRM3 CLEC7A COL23A1 COL4A4 COL5A3 DAB1 DLEU7 DOC2B DUSP14 EMP1 ENC1 F12 FBXO30 FCGR2C FURIN GAB3 GATM GFPT2 GPR25 GREM2 HAVCR1 HSD11B1 HTR2B HUNK ICAM3 IGF2 IL12A IRF1 ITGB4 LTC4S MAN1B1 MDH1 METRNL MMD MOCOS P2RX5 RCSD1 RETREG1 RGS16 RYR1 SAV1 SELE SELP SH3KBP1 SIGLEC10 SIT1 SKAP1 SLC35B3 STAC TBX21 THUMPD2 TIGIT TLR8 TNFRSF1A TRAF1 TRAF3IP2 ZEB2
Column: 12672_2023_750_MOESM2_ESM.xlsx-Supplementary_Table_2-Unnamed_20
Caption: Supplementary file 2 (XLSX 96 KB)

Genes (27): ABCA1 ABCB1 ADAMTS12 ANK1 ANKRD22 B3GALT2 C2CD4A C2CD4B CA2 CAMTA1 CCR9 CD40 CEACAM3 DRC2 IFT80 IL17A IL17C IL17F IL17RA IL17RC IL17RE IL23A ILDR1 LONRF3 PTGDR2 SH2D6 TNIP2
Column: 12672_2023_750_MOESM2_ESM.xlsx-Supplementary_Table_2-Unnamed_21
Caption: Supplementary file 2 (XLSX 96 KB)

Genes (29): ASB2 BIRC5 CDC25C CDC7 CENPF CSRP2 CXCR6 DAPK1 DHFR DLC1 DNAJC12 DUSP6 EVI5 GATA3 GNAI1 GSTA4 HELLS IL26 LAIR2 LAMP3 NRP2 OSBPL1A PDE4B PHLDA1 PLA2G4A RAB27B RBMS3 RNF125 TMPRSS3
Column: 12672_2023_750_MOESM2_ESM.xlsx-Supplementary_Table_2-Unnamed_22
Caption: Supplementary file 2 (XLSX 96 KB)

Genes (303): ABCA2 ACTA2 ADAMDEC1 AIF1 ALOX5AP APBB1IP APOC1 APOE APOL1 APOL6 ARHGDIB ASPNAT ATN1 B3GNT3 B4GALNT4 BATF BATF2 BCAM BCL2A1 BIRC3 BOC BST2 C11orf96 C1QA C1QB C1QC C1orf162 C2 C3 C3AR1 C5AR1 CARD16 CASP1 CBX2 CCL2 CCL20 CCL21 CCL4 CCL5 CCL8 CCNB1IP1 CCR1 CD14 CD163 CD2 CD3D CD3E CD48 CD52 CD53 CD69 CD7 CD86 CFB CFD CKB CLEC2B CLEC7A CLSTN3 CNTFR COL9A1 CORO1A COXFA4L3 CP CSF1R CST7 CTHRC1 CTSC CTSK CTSS CTXN1 CXCL1 CXCL10 CXCL11 CXCL13 CXCL17 CXCL5 CXCL9 CYBB CYP1B1 CYTIP DCN DYRK1B EBI3 EFNB3 ENHO EPSTI1 ETV7 EVI2A EVI2B FABP4 FAM171A2 FAM20A FBL FBN3 FBRSL1 FBXO21 FBXO6 FCER1G FCGR2A FCGR2B FGL2 FOLR3 FPR3 FTH1 FZD10 FZD2 G0S2 GABRP GAL3ST3 GBP2 GBP3 GBP4 GBP5 GCH1 GIMAP2 GIMAP4 GIMAP6 GIMAP7 GMFG GPNMB GPR15LG GPR160 GPR183 GPR34 GPSM3 GRIK5 GZMA GZMB HAVCR2 HBB HCK HCST HLA-A HLA-B HLA-C HLA-DMA HLA-DMB HLA-DPA1 HLA-DPB1 HLA-DQA1 HLA-DQB1 HLA-DRA HLA-F HMOX1 HOPX HOXA4 HOXA5 HOXC10 HP HTR3A ID4 IDO1 IER3 IFI27 IFI35 IFI6 IFIT3 IGLL5 IGSF9 IL2RB IL2RG IL32 IL4I1 ISG15 ISG20 ITGA7 KCNH3 LAMP3 LAPTM5 LCN2 LCP2 LRG1 LST1 LTB LTBP4 LY86 LY96 LYN LYZ MEIS1 MEX3A MICB MLXIPL MMP7 MNDA MPEG1 MS4A4A MS4A6A MS4A7 MSI1 MSR1 MT1E MT1G MT1H MT1M MT2A MZB1 NCF4 NEXN NFIX NKG7 NNMT NOTCH3 NQO1 NRTN NXPH4 OLFM2 OLR1 PCDHB6 PDZK1IP1 PEG10 PIANP PIR PLA2G2A PLAU PLEK PRRT3 PRSS33 PSMB10 PSMB8 PSMB9 PTGER2 PTH2R PTMS PTPRC PYCARD RAB31 RARRES1 RASSF10 RCOR2 REEP2 RGS1 RNASE6 RPRM RSPO4 RTP4 S100A1 S100A7 S100A8 S100A9 SALL2 SAMSN1 SASH3 SBK1 SCARA3 SDF2L1 SECTM1 SELL SERPINA1 SERPINB1 SERPINF1 SFRP4 SLAMF7 SLAMF8 SLC40A1 SLPI SNX10 SOX11 SOX18 SPI1 SRD5A3 SRGN SSR4 ST6GALNAC1 STOM SULF1 SV2A TAGLN TAP1 TFF3 TFPI2 THBS2 TIMP1 TINAGL1 TIPE2 TKTL1 TLE2 TMEM176A TMEM176B TMEM98 TMPRSS4 TNFSF10 TNFSF13B TPPP3 TREM2 TRO TSPAN12 TTYH1 TUSC3 TYMP TYROBP UBB UBC UBE2L6 VAMP5 VCAM1 VCAN VSIG4 VTCN1 WASF1 WNT6 ZNF219
Column: 12672_2023_750_MOESM2_ESM.xlsx-Supplementary_Table_3-Supplementary_Table_3_303_DEGs_from_the_two_mitophagy_subtypes
Caption: Supplementary file 2 (XLSX 96 KB)

Genes (51): BATF2 BOC C5AR1 CARD16 CCL8 CD163 CD2 CD3D CSF1R CTSC CXCL10 CXCL11 CXCL13 CXCL9 DYRK1B ETV7 FBL GAL3ST3 GBP2 GBP4 GBP5 GCH1 GIMAP7 GRIK5 GZMB HLA-F IDO1 IFI27 IL2RG ISG20 LAMP3 MICB MZB1 NFIX PCDHB6 PIR PSMB8 PSMB9 PTGER2 RARRES1 RSPO4 SDF2L1 SELL SERPINB1 SLAMF7 SSR4 ST6GALNAC1 TAP1 TREM2 UBC VSIG4
Column: 12672_2023_750_MOESM2_ESM.xlsx-Supplementary_Table_4-Supplementary_Table_3_The_51_genes_related_to_OS_from_303_DEGs_p_0_05
Caption: Supplementary file 2 (XLSX 96 KB)

Paper: PMC10692064
